Paper: PMC11399098
Source: Rummagene, which extracts columns of genes from supplementary tables. Genes are given as human symbols even where the study used another organism, and not in the table's order.

Column: 44161_2024_525_MOESM2_ESM.xlsx-2a-Supplementary_Table_2_Differentially_expressed_genes_in_engineered_cardiac_tissues_treated_with_patient_autoantibodies
Genes (689): AHCYL2 MAPRE2 TMEM67 STRN3 SYDE1 KAT2A SGCB RNF38 FAM169A MANEA TRABD NPDC1 SPTBN5 ENPP4 JTB WASHC4 HYCC2 CXADR GLIS2 RNF103 PTBP3 SLC35A5 ZNF776 ARK2N FAF2 RAB6A IL6ST NECAP1 LBX2 MICALL1 RALGAPA1 TMEM168 TMEM209 DIP2B UBXN11 USP37 LEMD3 TEAD2 DPY19L4 DENND6A DNAJB4 PHF10 NOP53 FGD6 NUMB DENND5B NAA50 FYTTD1 NDFIP2 GASK1B MAPK1 PRRC1 SNX16 EPN1 ANKRD28 CRISPLD2 MT-ND4 STYX RPLP0 EFCAB14 ATP6V0A2 ERO1B RBM10 KLHL9 MTPAP PLEKHF2 EFR3A NUP58 SELENOI LRRC8C NME4 REEP3 NUP155 WNK2 ZXDB PRKAR2B ADAM10 SF3B2 SGPP1 LRCH2 ZNF664 DYNLT3 NOL4L TSPO TMEM106B FLT1 OPTN TMEM161A DPY19L1 SLC71A2 ZMYND11 BPNT2 LZTS2 AGPS GUF1 COMMD2 LRIG2 RPL14 PDP1 CCDC126 MPZL3 SIVA1 SMAD5 FBXO30 RNF217 PKD1 USP9Y ARL5B HEXD SLC16A12 COL7A1 ARHGAP42 PLXNB1 ETV3 SEC13 GIGYF1 TMEM135 PDS5A FAM8A1 SSNA1 PLEKHG3 ZNF507 SPSB3 MTMR9 MATCAP2 C1orf35 DCUN1D4 CASD1 ATAD2B DTYMK NCKAP1 KLHL31 UBXN6 SCYL2 TNIP1 CDK17 ABHD17B RNGTT THOC6 TSPAN4 UBA6 MEF2A BAD DNAJC16 KAT7 XRN1 RB1 EEF1G CPD FKBP8 PPP4R3B DCK VPS54 ZNF81 B9D2 ZDHHC20 SDE2 NIPA1 PPM1B CRLF3 ERBIN S100A4 SLC12A2 ZBTB33 ATP13A3 TMEM219 ATXN2 RCOR2 ZNF598 OTUD6B MACROD1 MLST8 MAGT1 NRP1 TRAPPC6B RAPGEF4 NUDT19 GSKIP SLC30A6 RBBP5 METTL26 GTPBP6 EXOC6B ZNF548 TRIM2 SEL1L SNAP29 CLIP4 B3GNT2 ZC3H7A MIB2 EEF2 NAPG RBBP9 TOR1AIP2 SYT11 PDE7B HEXIM2 SLK PIP5K1A XPO4 ACTR8 OAZ1 MEF2C C2orf81 BTBD1 WDR81 GNA13 DNAJC17 ARCN1 ACSL4 TMEM203 ARL6IP4 HINT3 TP53BP2 MPST MRTFB JUND TNFRSF6B ZBTB47 SLC25A6 CSNK2A1 SAMTOR SON DNAJC6 LNPEP ZNF808 SLC38A2 TUBGCP2 RLIG1 SLAIN1 KDR FAM50A PCDHB10 PREPL USP38 LAMA5 NMRAL1 NADSYN1 CENPB ABCA2 C5orf22 RICTOR RNFT1 SLC45A1 FITM2 RBL1 RAB2B ESYT2 MOB4 ETV5 RRP1 LAMP2 MTSS2 LIFR ZNF675 PARD6B HACE1 KIAA1143 NT5C2 UBL3 MTMR12 B3GALNT1 DICER1 TBC1D23 TMED7 RNF111 CHM ZCCHC4 VPS4A SOCS4 SNRK CAPN10 RFNG RARB RABGAP1 POPDC1 MTX3 EEF1A1 MBNL2 VIM PPP6R3 RPL13 STAM LIMK1 SHOC2 NEK7 BAP1 MBTPS2 RABL6 EEIG2 CANX NUFIP2 ABRAXAS2 TMEM42 ACADSB APPL1 PPP1R2 AGPAT2 DVL1 RELCH RPS2 ARID2 SLC25A24 PEPD ATP7A SOS2 AKR1A1 ETNK1 CLDND1 STK38L RPS6 TBC1D17 LEF1 RNASEH2C CBFB SNRNP35 STX10 TMEM41B FNDC3A LTN1 SOX7 GJA3 HSPA13 RPS3A TSNAX IRF2BP1 MAP2K4 CASP3 MVD USP30 PIGN PROS1 UBE2W PITPNB CUL4A SOD2 ZYG11B SNRNP70 TMTC3 CYLD PPIP5K2 HECTD2 RPL10 TRPC1 TCAIM CST6 SOWAHC CDK5 CBLL1 IKZF5 C12orf57 PIH1D1 LMBR1 SPCS3 RYK COG6 UBR7 ARAP1 ABHD5 DAZAP2 PTOV1 CHRM2 SHARPIN SDHAF1 METTL15 ATAD1 EMCN YTHDF3 SENP7 USP53 TMEM167B RELL1 MFSD6 MYCT1 DTWD2 TBCEL SAV1 ADCK5 ARMC5 USP12 NSMCE1 MAZ MDFIC AP4E1 C5orf15 SLC35A3 CYP7B1 C10orf88 LARP4B STOM PGGT1B SNX4 ZFTRAF1 FEM1C FAM13B MAD1L1 ELAPOR2 LSM14A MPG INTS2 SELENOM TMUB1 BRAF TCEA2 PRMT3 LARP4 MBNL1 MAN2C1 HSD17B12 CHMP4A RBCK1 MAP7D1 TMX3 NCAPH2 NPRL3 TMEM38B CCNJ FIS1 CTTNBP2NL PAQR3 PM20D2 SLC71A1 PCBP2 RPL13A FAAP20 FUZ PIK3R4 TMEM64 CNOT4 VMA21 ARPP19 LSM4 ELL2 RAB8B MKNK2 HTT ZBTB17 OSTM1 TLE2 EHMT2 CCNT2 TOR1AIP1 PIDD1 SLC39A10 LYSMD3 BABAM1 BMPR2 PKN2 MAPK1IP1L ARRDC3 SETD7 FASTK SLC25A1 BOLA1 C3orf38 C5orf24 TAPT1 NTHL1 CIPC STK26 CA13 LRP12 SS18 MAPK14 F8A3 FAM193B LMBRD2 TBCD CD164 TNFRSF21 GSDMD MXD4 RIMOC1 UEVLD TRUB1 RABL3 UBR1 ETS1 ZNF772 GCNT2 SYPL2 FAR1 ZFR CEP170B FAABTP SERINC5 SERINC1 DCBLD2 IL1RAP SKIL APPBP2 MIGA1 PHTF2 FAM199X TMEM8B FAM229B NME3 PDLIM5 TCEA3 TIMM23B BTBD2 PRKAR1A VPS37A OBSL1 ABHD17A DENND4A RAB13 LTBP3 FKBPL DDX6 YBX1 TMEM102 RPL21 PHETA1 PRKAA1 PDS5B RAB21 ANKRD13C TYMP LRRC75A ZMPSTE24 SIAE FCHO2 CARNMT1 GUK1 ACER3 DNAJC24 LPGAT1 UBTD1 TMEM33 SLC30A5 MTMR6 MOB1B GALC ZNF569 BAG6 CYYR1 GHDC MARK1 UBR3 YIPF4 ABI1 RNF166 FBXW5 ACVR2A ROCK2 PABPC4 SRGAP2C HIRIP3 SERPINB9 THAP7 TMEM131L TMEM123 SAC3D1 CLCC1 SINHCAF NPNT OGFOD3 SELENOH LATS1 WDR36 NUP160 XPR1 INF2 PLEC ZNF205 H1-10 KBTBD8 CTDSPL2 VPS4B IL17RC HDAC10 RXRA PHC3 OGFR ZNF611 LRP11 CREB1 FAM135A PWWP2B MRPL11 ZDHHC21 PDE10A GABPA TNRC18 TNPO1 PIK3C2A STXBP3 FBXW11 CNPY3 SPRED1 LPCAT3 RPP38 PXMP2 GNAS TANC1 RPL3 C21orf91 GOLPH3 MRPS34 PRR14 MTMR10 UBE4A TMED9 ZFAND2B ZNF358 PDE4B YES1 STARD7 EEF1D GNA11 LRRC45 CHML PRRG1 ITGAV EPB41L4A MAP2K2 PRELID3B ANAPC11 SEC24B TRMT112 AFF4 B4GALT2 STUB1 LRP3 MALT1 HMG20B PACS2 PKN1 ABTB1 ITGA6 PRKACB TMED3 HACD2 ERCC2 PDE4D CD81 BROX ZBTB21 LONP2 KMT5B HDGFL2 ABHD2 MZT2B GAPVD1 CBY1 ZNF260 PCGF5 CEP20 HELZ CERS6 ANKS6 MYSM1 TRAF7 RPRD1A B3GALNT2 PDGFD ZNF449 CSNK1G2 ZNF524 NUDT4 ATP11B DGKH SMO ZFYVE16 SLC35F5 MOB1A RDH10 NKAP GLCE WDR44 PYROXD1 IFT20 TMEM245 EIF5A2 REX1BD MGAT4B IQUB ZNF451 USP45 SLC35G1 MYLK3 TADA3 ASMTL EGLN2 SGMS1 HEMK1 WDR83

Column: 44161_2024_525_MOESM2_ESM.xlsx-2b-Supplementary_Table_2_Differentially_expressed_genes_in_engineered_cardiac_tissues_treated_with_patient_autoantibodies
Genes (1012): NRIP1 ZMAT5 SH3BGRL2 ITGAE POLE4 MON2 PTPRK COMMD6 TGFBR2 DEXI NICOL1 CAPRIN1 RTL8C LSM10 RBCK1 TIMM10 EDNRA SAT2 UBAC1 AHR EEF1G NFAT5 COX7B ARSB ENTPD1 ITGAV SNRPG DYRK4 MRPL18 RPL41 SNRPC MYL2 PRMT1 HINT1 LSM4 ATL3 EOLA1 RPL10A CENPB FZD6 ZBTB33 SPAG7 LSM7 RPL27 DOCK1 ATP13A3 MTLN JAK1 NPAT PRKAA1 RPL23 ENDOG LIN7C GOLM2 RPL36AL TPT1 MLST8 ZNF219 TBC1D23 BANF1 SGF29 DDX6 COMTD1 LMBRD2 B3GNT8 SGCB MANEA DCTPP1 DPY19L3 MTPN PCDHB2 SCAND1 CDK14 MRPL2 MIA3 MFAP3 HEBP1 MICOS13 RPL5 PRRG1 RYK RPS15A RAB3GAP2 TMEM248 TM9SF2 YBEY SLC17A5 MINPP1 SLC23A2 POPDC2 NCSTN YTHDF3 FUZ MTMR12 EMC9 SEL1L WDR83OS CHMP4A SRSF8 SNX19 CCDC12 C1orf122 SLC35A5 POLA1 PRDX5 RBM17 PFDN5 TNNI3 ZYG11B TMEM223 RBM12B SMARCA2 DPM3 RLIM SOD2 POLR2J CASZ1 SLC30A7 MED23 GABRB3 NDUFS6 TXNL4A PPP1R35 RNASEH2C NDUFA2 DRG2 HACD2 CIB2 GPAM FIS1 B3GLCT TBKBP1 RNF208 RPL10 MGST3 POLR3K POLR2G ZNF451 NDUFB11 RPL7 SCO2 RPP25L MRPL46 RPLP2 GPS2 WDR36 DDN MRPL23 TOMM6 RNF7 ATP7A RBL1 MED31 TIMM13 NOSIP SLC26A2 EDEM1 IAH1 COL4A3 RPS16 TNNI1 GTF2F2 NDUFAF8 MSRB1 ZNF580 SLC11A2 ATXN2 GABARAP LYRM4 SNRPD2 SSR4 FNDC3A MRPS12 RASGRP2 RHOH COMMD1 DAPK3 UQCC3 B9D2 SEMA3C MRPL4 EIF2AK3 RPL24 LAMC1 RANGRF SPAST RPS7 PSMD5 NEDD4 C5orf15 PFDN2 SEC23B PPP4R3B UBXN6 FBXL22 SMARCAD1 RNASEL SMIM20 PPP1R1A CZIB MRPL53 KIAA1217 RPL9 IL1R1 POFUT1 GABPA ATRN METTL26 RPS13 FAM3A PSME1 NKIRAS2 ZNF593 RP2 RPS5 NUMB RASSF7 LGR5 MBTPS2 COX17 SEMA3A C19orf25 SPTLC1 ITGA11 ZNHIT1 DSG2 SON C4B B3GALNT1 RAD23A DYNLRB1 JAGN1 LAMTOR2 NACA HSPB2 DOT1L BAD RPS29 CDC34 ACO1 MT-CO2 COA3 ARCN1 MZT2A CKAP5 PSMD7 RPL31 GTF2I LMOD2 FCHO2 NOMO2 EOGT CLCC1 NOMO1 TMEM131L TADA3 RNGTT ZC3H7A CYP7B1 STUB1 MESP1 FUNDC2 MRPL51 IRF2BP1 SELENOW EID1 TIMM8B OAZ1 NDUFB2 SH3BGR TPRN RPL28 HSPB1 PCYOX1 EEF1A1 TNKS2 C1orf35 PPIP5K2 GCSAML TASOR2 LONP2 ZNF768 MRPS18A GIPC1 PCDHA10 CRIP2 CLTC DICER1 USE1 FTO PPP2R3B GLI4 COX6C WDR7 SLC30A6 A1BG NDUFB9 HELB TUT7 ROMO1 RGL1 CHM KLHL9 FAF2 FAM8A1 MEX3C RPL35 NDUFB1 CORO6 NDUFS8 ZNF772 UBL5 SIVA1 PCBP1 CMC2 RNF111 C12orf57 ATP6V1F SENP1 COPA EGLN2 DPP7 NENF ATP5MK ILKAP ATP5MC2 RPS8 COPS9 RPS27 RPL39 PDCD7 TCEA2 ZNF428 CCNI THAP4 VPS41 ATP6AP2 MAD2L2 SMIM10L1 BRI3 MT-ND1 XPOT SLC30A5 MRPS5 NME4 LRRN1 PDLIM4 ZMPSTE24 ZEB2 RPS27A RPS14 RBSN TMEM41B ACADSB HEXIM1 RALGAPB SH3GLB2 TOMM7 PCDHA11 ZNF776 TOR1AIP1 TMEM141 MZT2B RPLP1 LAMTOR4 TCF12 PSMG3 RPL7A ADRM1 WASHC4 RPS28 UQCC4 PDLIM1 SLC44A2 GNG5 MRTFB RPL37A ZNF205 MRPL34 TRAPPC1 GMCL1 SKIL ENPP1 TPP2 NPC1 PTPRG PIK3R4 HSD17B12 LNPEP AP1G1 ACSM5 CSNK2A1 GK5 ZBTB47 ANKRD30BL GTF3C2 TRUB1 FKTN YBX1 VAMP5 GOLPH3 MGMT MED14 SRP14 NEDD8 RPL18 RBP1 PTK2 NCOA3 EXT2 ALKBH4 CRADD ARL6IP4 PPDPF OSMR SELENOM SORT1 ZNHIT3 HDAC9 ATM DPY19L4 MRPL20 CSNK2B COMMD7 EEIG2 AHCTF1 RPL37 TTC13 BOLA1 PAM16 PIK3C2A UBE4A H3-3A LAMP2 RHOG ATP5ME BZW2 TIMM44 SERTAD1 ZNF280C SCN8A USP30 TNNT2 TRAPPC11 UBXN1 TPP1 SGPP1 CHMP4B UQCR10 CAND1 MKNK2 BRD4 MCRIP2 DNAJC16 FKBP8 POLR2F ANO5 ATG101 RPL15 MAP1LC3A GIGYF1 LAGE3 LRRC75A MOB2 GAPVD1 SHISA4 TGFBR1 CPTP MAP3K1 HELZ MRPL12 ATP5PO ERVK3-1 TRAPPC5 DENND4C PSMB10 CCDC107 CD164 CNOT1 UGGT2 TMUB1 RPL13 RPS4X ZFAND2B WDR11 GADD45GIP1 RPS20 ANKRD42 TEAD4 SMAD5 RHBDD1 DGCR6 RDH13 LANCL1 SNRPB PABPC4 RBBP5 THADA TLE5 NME6 PYM1 MAN1A1 RNF181 ECI1 CISD1 TM9SF3 ZNF611 RPS18 PLEKHO1 HGSNAT MRPL40 GNS ZNF48 NTMT1 ABHD8 CPD FAM117B FGF18 ERAP1 ZC3H11A THAP7 MT-ND2 PTRHD1 ATP10D GALC ENTPD4 BLOC1S1 MYL9 C1orf53 EFCAB14 LRIG3 DYNLL1 PIGN HEATR5A BUD31 ADAM10 ST6GALNAC4 TGOLN2 PWWP2B GTPBP6 PMF1-BGLAP NTHL1 ZDHHC21 ANAPC1 NIPA1 FXYD1 DRAP1 NDUFAB1 LRRC75B TRIR ISOC2 SDHAF1 FHIP2A APBB2 HRAS MTG2 IDE GLCE ZNF771 CUEDC1 RANBP3L TPTEP2-CSNK1E FAM50A UQCR11 RAB4B SLC35A3 LEMD3 SCD ARF5 SLC35D1 KCNC4 TNNC1 ERO1B ROBO1 NDUFAF3 COX14 SOS2 SLC12A6 IL6ST LATS1 AARSD1 OSBP PMVK ATP11B PARG RPL21 RPS10 CANX ZFYVE19 ELOB SMDT1 TTC21B RHOD FAM120B ATP9A RPL32 IFI27L2 RANBP3 NDUFA11 TCEAL4 ACSL3 ERBIN SERINC1 HPS3 NTAN1 ATP5F1D SECISBP2L PARP4 BAG1 HIKESHI EDF1 RPS25 KAT6A PRRC2A MRPL11 PSMA5 FBXO17 TIMM17B KCNJ4 PTBP3 ABHD17A STOM JTB PHLDA3 SIAE ADGRA3 RPS19BP1 RPL13A POLR2L SLC9A6 FRS2 COX6B1 COPB2 UROS NDUFB7 ADGRL2 CHLSN MRPL52 SPRED1 KRABD3 LRP6 RALGAPA1 RNF166 SLC71A2 FRYL COLEC12 KLHL24 ENPP4 WASHC5 MBNL1 PHKA1 ZNF524 SEC31A RPS21 TMED7 SLC38A2 MTMR6 TRPM7 MDH2 PPIA SRGAP2C EEF1D MRPL33 ZCCHC17 CHCHD5 SLC71A1 C19orf53 ATP5MJ COX7A2 GJA3 LRCH3 VPS8 SELENOH CUTA PDS5A PLXDC2 RASL10A CSAG3 RPL26 AQR RPS15 DCTN3 REX1BD TBCA IDS REXO2 CDC50A PRADC1 SOCS4 NKAP COPRS SYNJ1 MT-ND3 TM9SF4 SPSB3 UBL4A UGGT1 SETD7 RPP38 ZFAND2A SLC46A3 DCAF12 RPL38 SCARB2 PTPMT1 UTP20 CISD3 MRPS21 RPL12 PDP1 TSTD1 HBD ASPNAT DVL1 UQCC2 NDUFC1 FAM229B RBL2 RPS11 PALM PCBP2 COA4 FAU UBA52 NCBP2AS2 SLC25A24 SDE2 INPP4A ZNF511 PRRC1 SSNA1 JAML HES4 MALSU1 NDUFB6 OXLD1 SERF2 STAG1 NUDT14 NOP53 CD109 INTS14 ATP5MC3 HSPA13 VEGFB PCDHGB6 FAAP20 BAIAP2 GJC2 UQCRH ZNF615 SMIM26 LRRC24 MED19 CTTNBP2NL NUP98 TNNT1 DENND6A SLC37A3 MYL7 FAM229A ZNF260 GALNT7 PCNX1 MRPL14 PHPT1 UBE2M SLC9A9 RPL18A C1QL1 TPM1 HMGCR TFB1M EEF1B2 SURF6 PDE3A LPCAT2 LIN7B OST4 PSD RBX1 HIGD2A NHSL3 SLC66A2 SLC44A1 MCUR1 PPP2R1B SLC40A1 MRPL57 PHTF2 TEN1 ACBD6 NME2 CIAO2B MACROD1 FKBP2 NOL7 SERINC3 MRPL21 MFSD6 COL4A5 F8A3 NUDT22 NUP155 COX7C RTL8A EMC1 SPEG DUSP26 MYL4 LSM2 DOCK7 SRF ZDHHC20 MBD3 LMBR1 BBLN SNTA1 RPL27A MIF GSTO1 ITGA1 SETD2 USF2 SDR39U1 RPS12 WHR1 COX8A JOSD2 MPZL1 RPL36 SLC39A10 ATP5F1E TMEM168 NPAS1 NUBP2 CLASP2 TMX3 RPS2 PSEN1 SETD1A IQGAP1 DGCR6L DYNLT1 NAA38 MRPL41 JAM3 BAX ATP6V0A2 CTNND1 GLG1 SNX12 RPS3A NUP133 ANKRD28 MYL6 SLC39A9 SS18 S100A13 SPMIP6 PUSL1 PXMP2 MYO1B NFKBIL1 CFDP1 HINT3 NRP2 TMSB10 PLEKHJ1 PHC3 ANKRD9 SLX9 SEC24D AGPS RIC1 UQCRQ YJU2 PDGFRA GTF3A MYL3 TMEM184C RILP NDUFA1 ZNF347 RPL34 RPS6 CUL4A SEMA6D PDS5B SPIN1 ESYT2 ENTPD6 FBL METRN MAPKAPK2 CLDND1 RELCH RPL36A MICOS10 TLR3 RPS26 HEATR5B PAXX NEO1 TAF10 PCDHGB4 TFPT TMTC3 SARNP MCRIP1 YTHDC1 TAPBP ZNF521 ADAMTSL4 NUP160 SEC24B CWC15 NID2 FBRS CTDSP1 INTS2 MT-ND4 PMM1 GUK1 GPSM1 NDUFA13 PTPN13 SLC35F5 CDK17 VCPIP1 OBSCN RPL23A BTBD3 SEC24A RPL14 FKBP5 PCDH18 RPS17 NDUFS5 PQBP1 ANAPC11 SNU13 MRPL54 SPEGNB CHCHD6 RPL17 SH3BP2 PAQR3 BTF3 C19orf81 SFXN3 COXFA4 TENM3 CBLB DBNDD2 COX5A ZFYVE16 UBR2 MRPS24 MRGBP DPY19L1 SPG11 ZNF358 LRIG2 TMA7 STOML2 H2AC19 GNAS SLC39A14 FOCAD GFPT1 SVBP RPL35A XRN1 LTN1 MRPL37 DGUOK ZNF449 DNTTIP1 S1PR3 CTDNEP1 ANGEL1 WWTR1 COG5 NDC1 EDEM3 PREPL TMEM203 ALKBH7 BPNT2 RPS19 TMEM181 TOR1AIP2 CCDC106 ATRNL1 FNBP1L PCDHB10 SACM1L GEMIN7 GASK1B LAMTOR5 RPL29 POLR2I SNRNP35 UBTD1 ADCK5 STT3A TJP1 PPP6R3 EMC6 MIIP DNAJC17

Column: 44161_2024_525_MOESM2_ESM.xlsx-4a-Unnamed_2
Genes (30): NBPF3 LMO7 PLAUR LRP1B NEUROG2 TCF4 MAGEB10 NBPF10 SF1 MYLK2 TBC1D10B IRS2 CELF3 PCNX1 USP5 ZNF687 RAP1GAP2 DAZ2 LTN1 WRN SAMD7 DIP2A SS18L1 TIAM2 CHEK1 TAF1 TNS4 ARHGAP32 STXBP5 PVR

Column: 44161_2024_525_MOESM2_ESM.xlsx-5-Supplementary_Information_Table_5_Surface_protein_characterization
Genes (143): CD34 NOTCH1 ULBP2 MPZL1 DSG2 FAS APP MICA BST2 DPP4 PLAUR FOLR1 SDC2 VTCN1 GPC1 ADA ITGAV ITGA4 PDGFC SDC1 ERP29 CPM IGF2R BMPR1A NPTN C1QBP PDIA4 SLC39A6 PTGFRN ECE1 ITGAL SEMA7A ITGB3 CDH2 HLA-C SEMA6D ENPEP VEGFA ITGA5 ACVR1B VCAM1 CCRL2 HYAL2 CD36 IGSF3 ARSB SIRPA PROCR ITGA2 SORT1 GPC4 DCBLD2 LRP6 CD59 GPC2 CD46 VASN CLCN3 NOTCH2 SLC1A4 EPHA5 PLXNB2 CD58 DMD LRP4 MET CD151 CALR MASP1 SCUBE3 ABCG1 HLA-B ICAM1 TPBG ROBO1 ITGA1 ANTXR1 ACE CD55 L1CAM ITGB5 LMAN2 CD109 ENG THY1 SDC4 F3 SLC3A2 ANO6 CD274 CLDND1 ITGA7 SLC4A4 AXL PVR MCAM TGFBR2 CSPG4 ACE2 FZD1 PTPRK TFPI ATP6AP2 HM13 TYRO3 ITGB1 SORL1 HLA-E SMIM1 THBD SCARB1 PDIA3 EPHA2 CD276 FCGRT TNFRSF10B PLXNB3 TLR4 SFRP1 CD200 ALPP GHR EGFR JAM2 LDLR TGFBR3 ROBO2 PRNP PLA2R1 NRCAM PXDN ADAM17 EFNA5 PTPRJ TFRC ANXA4 PLAT FGFR2 ITGA3 GPC6 TGFBR1 ENPP1 ITGA6

Column: 44161_2024_525_MOESM2_ESM.xlsx-5-Unnamed_1
Genes (27): ITGB4 SPN PROM1 MSLN HPN RTN4R CLU DUOX2 AOC3 RTN4RL1 MST1R GPC3 SLITRK6 BMP2 NGFR APOH SLC2A4 NLGN3 SCN5A KCNH2 PRND HSPD1 DIP2A NRXN1 PLG TF NCAM1

Column: 44161_2024_525_MOESM2_ESM.xlsx-5-Unnamed_2
Genes (72): TMEM123 HLA-F NT5E SPTB MSN HSPA5 LGALS3 ELANE ADAM10 LRRC32 CLEC14A LPAR1 LY75 THBS1 FZD4 ERP44 CD14 TEK LMO7 F2R PDCD1LG2 IL15RA SLIT2 VAMP5 AIMP1 SLC11A2 ITGA8 PLAU FGG LRP2 LRRC8A BACE1 CDH5 CA4 AAMP ADAM15 CD47 ACKR3 TNFSF4 SFRP4 CD63 FAP TNFRSF10A USP14 HMGB1 LIPG BGN MMP16 SPARC MICB TMX3 CLIC4 PICALM ENO1 CLMP CD44 TNFRSF14 STX4 FURIN ACVRL1 HLA-A ITGB8 CXCL12 CAPN5 SULF2 HFE CXCR4 CD40 SLC7A11 P4HB MME CEACAM1
